Gene lists read by software from the paper's tables and supplementary files (Rummagene). Names were converted to human gene symbols, whatever the organism studied; row order is not kept.

Genes (57): ANO1, ATP10A, BLCAP, CDKN1C, CMKLR2, CPA4, DDC, DIRAS3, DLGAP2, DLK1, DLX5, DNMT1, GLIS3, GNAS, GRB10, IGF2, IGF2R, INPP5F, INS, KCNK9, KCNQ1, KLF14, LIN28B, LRRTM1, MAGEL2, MAGI2, MCTS2, MEST, MKRN3, NAP1L5, NDN, NLRP2, NNAT, NTM, OSBPL5, PEG10, PEG3, PHLDA2, PLAGL1, PPP1R9A, RB1, RTL1, SGCE, SGK2, SLC22A2, SLC22A3, SLC67A1, SNRPN, SNURF, TFPI2, TP73, UBE3A, ZC3H12C, ZDBF2, ZFAT, ZIM2, ZNF597
Column: epi-08-789-s1.docx-0-GENE
Caption: Click here for additional data file

Genes (39): AGBL3, DCAF10, DIRAS3, DNMT1, FAM20A, FAM50B, GET1, GLIS3, GNAS, GRB10, HTR5A, IGF1R, IGF2R, INPP5F, L3MBTL1, LIN28B, MAGEL2, MCCC1, MEST, N4BP2L1, NAP1L5, NDN, PDE4D, PEG10, PEG3, PLAGL1, RB1, RGMA, SNU13, SNURF, TRAPPC9, WDR27, ZC3H12C, ZDBF2, ZFAT, ZFP14, ZNF331, ZNF396, ZNF597
Column: epi-08-789-s4.docx-0-Gene_locus
Caption: Click here for additional data file

Paper: PMC5066126
